Source: Rummagene, which extracts columns of genes from supplementary tables. Genes are given as human symbols even where the study used another organism, and not in the table's order.

Genes (220): ACSL5, ADAMDEC1, AIF1, AOAH, APBB1IP, APOBEC3G, APOL1, APOL3, APOL6, ASCL2, BATF, BCL11B, BIRC3, BTN3A1, BTN3A2, BTN3A3, C1QA, C1QB, C2, CASP1, CCDC69, CCL19, CCL21, CCL5, CCL8, CCND2, CCR2, CCR7, CD19, CD2, CD247, CD37, CD38, CD3D, CD3E, CD3G, CD48, CD5, CD52, CD53, CD6, CD69, CD7, CD72, CD74, CD79A, CD79B, CD8A, CD96, CDH1, CDH2, CIITA, CLEC10A, COL8A1, COL9A3, CORO1A, CST7, CTSS, CTSW, CXCL10, CXCL11, CXCL13, CXCL9, CXCR3, CXCR6, CYTL1, DCT, DEF6, DENND1C, DENND2D, DUSP2, EBI3, EDN3, EMILIN1, EVI2B, FASLG, FGL2, GAP43, GBP1, GBP2, GCH1, GIMAP4, GIMAP6, GMFG, GNLY, GPC1, GPR18, GPR65, GZMA, GZMB, GZMH, GZMK, GZMM, HCLS1, HEYL, HLA-C, HLA-DMA, HLA-DMB, HLA-DOA, HLA-DOB, HLA-DPA1, HLA-DPB1, HLA-DQA1, HLA-DQB1, HLA-DQB2, HLA-DRA, HLA-E, HLA-F, HLA-G, ICAM3, ICOS, ID1, IFI27, IFI44L, IFNG, IKZF3, IL10RA, IL12RB1, IL18BP, IL21R, IL2RB, IL2RG, IL32, INPP5D, IRF1, IRF4, IRF8, ISG20, ITGAL, ITGB7, ITK, ITM2A, KIR2DL4, KLRB1, KLRD1, LAG3, LAX1, LCK, LCP1, LGALS2, LILRB2, LST1, LTA, LTB, LYZ, MAL, MAP4K1, MFAP2, MLANA, MMP13, MMP9, MS4A1, MS4A6A, NCF1, NID1, NKG7, NPTX2, P2RY10, P2RY13, PCOLCE, PDCD1, PIM2, PLA1A, PLA2G2D, PLAC8, PLEK, PPP1R16B, PRF1, PRKCH, PRKCQ, PSMB10, PSMB8, PSMB9, PTGDS, PTGER4, PTPN6, PTPN7, PTPRC, PYHIN1, RAC2, RASGRP1, SAMSN1, SELL, SEMA3A, SERPING1, SH2D1A, SIRPG, SIT1, SKAP1, SLA, SLAMF1, SLAMF7, SOCS1, SPOCK2, SPP1, SRPX2, STAT1, STAT4, STK32B, STX11, TAP1, TAP2, THBS2, TNFRSF17, TNFRSF9, TNFSF10, TOX, TRAF3IP3, TRAT1, TRIM22, TYR, UBASH3A, UBE2L6, UCP2, VAMP5, VNN2, WAS, ZAP70, ZBED2, ZBP1
Column: Table_1.xlsx-S3-Table_S3_Differentially_expressed_genes_of_ICI_clusters
Caption: GSE465517, GSE19234, and TCGA-SKCM cohorts. Detailed information on the microarray datasets is shown in **Table S1**  Click here for additional data file

Genes (25): BIRC7, CCL21, CCL5, CD8A, CRTAC1, CXCL10, CXCL11, CXCL14, CXCL9, DCT, GAPDHS, GDF15, GPR143, GZMA, GZMB, GZMH, IFNG, LAG3, MEOX2, MLANA, NKG7, PDCD1, PLA1A, PRF1, TYR
Column: Table_1.xlsx-S3-Unnamed_9
Caption: GSE465517, GSE19234, and TCGA-SKCM cohorts. Detailed information on the microarray datasets is shown in **Table S1**  Click here for additional data file

Genes (145): ADAMDEC1, APBB1IP, APOL3, BANK1, BCL11B, BIRC3, BLK, BTG2, C3, C7, CCDC69, CCL19, CCL21, CCL5, CCND2, CCR7, CD19, CD1C, CD2, CD24, CD247, CD37, CD38, CD3D, CD3E, CD3G, CD48, CD5, CD52, CD53, CD6, CD69, CD7, CD74, CD79A, CD79B, CD8A, CD96, CLEC10A, CLU, CORO1A, CR2, CTSS, CTSW, CXCL10, CXCL12, CXCL13, CXCL14, CXCL9, CXCR3, CXCR4, DENND2D, DNASE1L3, DOCK2, EVI2B, FCER2, FGL2, GBP1, GIMAP4, GIMAP6, GMFG, GPR18, GZMA, GZMB, GZMK, HCLS1, HLA-DMA, HLA-DMB, HLA-DOA, HLA-DOB, HLA-DPA1, HLA-DPB1, HLA-DQA1, HLA-DQB1, HLA-DQB2, HLA-DRA, ICAM3, IKZF3, IL10RA, IL13RA2, IL2RB, IL2RG, IL32, IL33, IL7R, INPP5D, IRAG2, IRF1, IRF8, ITGAL, ITK, ITM2A, KLRB1, LAX1, LCK, LCP1, LGALS2, LTA, LTB, LY86, LYZ, MAL, MAP4K1, MFAP4, MFNG, MMRN1, MS4A1, MS4A6A, NKG7, P2RY10, P2RY13, PIM2, PLAC8, PLCG2, PLEK, PPP1R16B, PRF1, PTGDS, PTGER4, PTPN6, PTPRC, RAC2, RASSF2, RNASE6, SELL, SELPLG, SH2D1A, SIT1, SPIB, SPOCK2, STAT4, SYK, TCL1A, TMT1A, TNFAIP8, TNFRSF13B, TNFRSF17, TNFSF10, TRAF3IP3, TRIM22, TXNIP, UCP2, VCAM1, VPREB3, WAS
Column: Table_1.xlsx-S3-Unnamed_18
Caption: GSE465517, GSE19234, and TCGA-SKCM cohorts. Detailed information on the microarray datasets is shown in **Table S1**  Click here for additional data file

Genes (210): ACSL5, ADAMDEC1, AIF1, AOAH, APBB1IP, APOBEC3G, APOL1, APOL3, APOL6, BANK1, BATF, BCL11B, BIRC3, BIRC7, BLK, BTN3A1, BTN3A3, C1QA, C1QB, C2, C7, CASP1, CCL19, CCL21, CCL5, CCL8, CCND2, CCR2, CCR7, CD19, CD1C, CD2, CD247, CD37, CD38, CD3D, CD3E, CD3G, CD48, CD5, CD52, CD53, CD6, CD69, CD7, CD72, CD74, CD79A, CD79B, CD8A, CD96, CDH2, CIITA, CLEC10A, COL9A3, CORO1A, CR2, CST7, CTSS, CTSW, CXCL10, CXCL11, CXCL13, CXCL9, CXCR3, CXCR4, CXCR6, CYTL1, DCT, DEF6, DENND1C, DENND2D, DNASE1L3, DOCK2, EBI3, EDN3, EVI2B, FCER2, FGL2, GAP43, GAPDHS, GBP1, GBP2, GCH1, GDF15, GIMAP4, GIMAP6, GMFG, GNLY, GPC1, GPR143, GPR18, GPR65, GZMA, GZMB, GZMH, GZMK, HCLS1, HEYL, ICAM3, ICOS, IFI27, IFI44L, IFNG, IKZF3, IL10RA, IL12RB1, IL18BP, IL21R, IL2RB, IL2RG, IL32, IL7R, INPP5D, IRAG2, IRF1, IRF8, ISG20, ITGAL, ITGB7, ITK, ITM2A, KLRB1, KLRD1, LAG3, LAX1, LCK, LCP1, LGALS2, LILRB2, LST1, LTA, LTB, LY86, LYZ, MAP4K1, MFAP2, MFAP4, MFNG, MLANA, MMP13, MS4A1, MS4A6A, NCF1, NID1, NKG7, NPTX2, P2RY10, P2RY13, PCOLCE, PIM2, PLAC8, PLCG2, PLEK, PPP1R16B, PRF1, PRKCH, PSMB10, PSMB8, PSMB9, PTGER4, PTPN6, PTPN7, PTPRC, RAC2, RNASE6, SAMSN1, SELL, SELPLG, SEMA3A, SERPING1, SH2D1A, SIRPG, SIT1, SKAP1, SLA, SLAMF1, SOCS1, SPIB, SPOCK2, SRPX2, STAT1, STAT4, STK32B, STX11, SYK, TAP1, TAP2, TCL1A, TNFAIP8, TNFRSF13B, TNFRSF17, TNFRSF9, TNFSF10, TOX, TRAF3IP3, TRAT1, TRIM22, TYR, UBASH3A, UBE2L6, UCP2, VAMP5, VCAM1, VNN2, VPREB3, WAS, ZAP70, ZBED2, ZBP1
Column: Table_1.xlsx-S4-Table_S4_ICI_signature_genes_A_and_B
Caption: GSE465517, GSE19234, and TCGA-SKCM cohorts. Detailed information on the microarray datasets is shown in **Table S1**  Click here for additional data file

Genes (49): ABTB3, ACE, ACSM1, ADGRF4, ANK3, ATP13A4, CACNA2D4, CATSPERD, CSF2RB, DNAH1, DNAH10, DUOX2, EML5, EXPH5, FAT4, FCGBP, FHDC1, FLG, FSIP2, GLRB, GRM4, HTT, IGSF10, ITGAX, LRP1B, LRRC4C, MPP7, MYH4, NBEA, PCDHA12, PCDHB7, PDGFRA, PDZD2, PKHD1, PLCE1, PLEKHH2, PPP1R3A, PRLR, PTPRB, RXFP2, SEL1L3, SERPINB7, SI, SLITRK3, SZT2, TGM6, TRPC4, TRPM6, ZNF99
Column: fimmu-12-663495.nxml--Gene
Caption: and ANK3 were significantly different between the low and high ICI score groups ( **Table 1**)  The Correlation between the ICI Scores and Somatic VariantsGLRBACSM1ITGAXSEL1L3LRRC4CCATSPERDMYH4PKHD1ATP13A4IGSF10EXPH5RXFP2PDGFRAMPP7FHDC1BTBD11ADGRF4CSF2RBTGM6LRP1BSZT2DNAH1IGHMPPP1R3ATRPC4ZNF99NBEAPDZD2PCDHB7FAT4PLEKHH2GRM4CACNA2D4PTPRBFCGBPSIFLGPCDHA12HTTSERPINB7ACETRPM6EML5PRLRSLITRK3FSIP2PLCE1ANK3DNAH10DUOX2

Paper: PMC8134682
